Paper: PMC7316823
Gene lists read by software from the paper's tables and supplementary files (Rummagene). Names were converted to human gene symbols, whatever the organism studied; row order is not kept.

Column: 41598_2020_Article_67113.nxml--Unique_Male
Caption: to assess the differences in protein abundances identified between the groups evaluated (Supplementary file **3**)  Differently abundant proteins identified in female and male patient groupsECI1PYGLPRELPIGHG4SPTA1SPTBSLC2A1FN1ADKSELENOMS100A4TXNDC17RPL37ACCDC50PCNAEIF3DSNX3NEFLSF3B1RAB4BSPARTTJP2EPB41L1FKBP5DUTAP1G1SORBS1PLAAPRKAR2ALZTFL1CPNE1HSPH1ANXA3RAP1GDS1PPP1R12CFAUALDH1L2
Genes (16): ALOX5AP, C2, C6, C8G, DCN, FAS, HLA-DPA1, IFI16, IL18, ISG15, ITGAV, ITGB3, LAMC1, LBP, LCN2, LTBP1

Column: 41598_2020_Article_67113.nxml--Unique_Female
Genes (14): CDK5RAP3, CUL4B, EIF4G2, GAB1, GPS1, LARP1, MMP14, MRE11, NCBP1, PDS5B, SCRIB, SRC, TACC1, ZPR1

Column: 41598_2020_Article_67113.nxml--Protein_ID
Genes (36): ADK, ALDH1L2, ANXA3, AP1G1, CCDC50, CPNE1, DUT, ECI1, EIF3D, EPB41L1, FAU, FKBP5, FN1, HSPH1, LZTFL1, NEFL, PCNA, PLAA, PPP1R12C, PRELP, PRKAR2A, PYGL, RAB4B, RAP1GDS1, RPL37A, S100A4, SELENOM, SF3B1, SLC2A1, SNX3, SORBS1, SPART, SPTA1, SPTB, TJP2, TXNDC17
